Gene lists read by software from the paper's tables and supplementary files (Rummagene). Names were converted to human gene symbols, whatever the organism studied; row order is not kept.

Genes (13): COL1A2 COL3A1 COL15A1 COL18A1 COL5A1 COL16A1 COL4A1 COL6A3 COL1A1 COL6A2 COL5A2 COL14A1 P3H3
Column: peerj-08-10089-s004.csv--name; peerj-08-10089-s004.csv--shared_name
Caption: Hub genes  Click here for additional data file

Genes (150): LGI1 ACKR3 ZNF521 IGFBP5 LRRC17 HGF FKBP10 LRRC70 UBE2J2 TNXB UNKL HRH4 LAMB1 DDR2 FBN1 HIRA GUCY1A2 GGT5 COL16A1 CFH EPHA7 DOK6 CDC6 BUB3 CEP290 COL6A3 SSTR2 ESM1 ANGPT2 C1S ADAMTSL3 ADAMTS1 LAMA4 SRPX2 PRKG1 ALB VWF AGT CASP8 GNAS CYP2C19 P2RY14 CCN4 LOX PLTP MMP2 COL5A1 ADAMTS4 ASPN CTHRC1 PTMA F13A1 GRB10 ADAMTS9 OGN PGAP1 WDHD1 PLA2G2A GBP6 IDO1 ENAH LTBP1 IL2RA LAMA2 POLR2J2 CD248 NPY1R FLRT2 IGF2 TSPYL2 INHBB GPX8 COL15A1 TNC ECM2 ATM ADRA1B P3H3 PDE5A ATCAY HEPH SMOC2 SULF1 COL4A1 SMAD6 BGN GPM6B DIAPH3 DNTT PDS5B COL1A1 SPARCL1 NOX4 SYCP2 CDC14A DNASE2B ANKRD36C DNAH17 LYPD1 CHRM3 CALB2 AMPH GPC6 ITGA1 FGFR1 SLC14A1 ASPM SAFB HLA-DQA2 HP COL14A1 TFPI2 F2R AVPR1A CALD1 PODN C7 TMPRSS12 NDST3 THNSL2 COL3A1 VCAM1 VAT1L COL18A1 POSTN SPON2 MXRA8 IGF1 THBS1 COL5A2 PRG4 COL1A2 LIG4 PCNT TIMP1 ECM1 HSPD1 APOC2 LMNB1 NIPBL GNG2 CD34 PDGFD CCDC3 STEAP1 COL6A2 NUCLEOLIN TPTE2 MTHFD2L PTPRC
Column: peerj-08-10089-s003.tsv--node1
Caption: STRING-interactions  Click here for additional data file

Genes (151): ADTRP HRH4 NAP1L5 ASPN BRDT CYP2C19 HAS1 COL3A1 FAP PDGFRL ECM1 PIGT KCNN3 WDHD1 ANKRD36 LAMA4 ECM2 MACROD2 CCN4 SULF1 RASD1 ATM MXRA8 SLC27A1 CTCFL COL6A2 CFHR3 HLA-DQA1 ITGA1 LYVE1 RAMP3 SPARCL1 TUBB2B PDX1 CD34 NID2 MMP11 ASB16 PLPPR4 GRB10 GPIHBP1 KCNJ12 ALDH1L2 GGT5 COL15A1 CDC6 IGFBP5 CDKAL1 LAMB1 UNKL CREM BDKRB1 NPY1R COL5A2 ALB ARPP21 COL6A3 PDE1A PTPRC GNAS LGI1 FCN3 CTHRC1 EPHA3 BGN VCAM1 TNC ADAMTSL3 PSPH SMOC2 PRKG1 HNRNPU DST DNAJC5B OGN COL1A2 LIG4 FBN1 CHRM3 PODN LOX BUB3 COL5A1 TNNI2 NUAK1 SYT9 MMP2 PDE5A HP AGT F13A1 CRYAA IL17RD LMNB1 PDS5B GFPT2 NIPBL CCL26 IGF1 AZGP1 GBP6 THBS1 TTPA PDGFD DDR2 COL18A1 F2R TIMP1 ANGPT2 GNG2 ENPP2 SCLT1 PCNT COL1A1 CFH COL4A1 PDE6A SMAD6 ADRA1B PLTP CCDC102B SPON2 ACKR3 CXCL14 ADAMTS1 HGF NDST3 CASP8 CCDC80 COL16A1 P2RY14 NUCLEOLIN VWF TNFAIP6 APOD COL14A1 ADAMTS4 LRRC17 SERPIND1 H1-1 NOX4 ASPM CACNG2 POLR2J2 STEAP2 FST CILP AVPR1A SSTR2 SLC6A4 BPIFA1
Column: peerj-08-10089-s003.tsv--node2
Caption: STRING-interactions  Click here for additional data file

Paper: PMC7531356
